Paper: PMC3874167
Source: Rummagene, which extracts columns of genes from supplementary tables. Genes are given as human symbols even where the study used another organism, and not in the table's order.

Column: supp_gkt849_Supplement_Table_S2.xls-HPV_E7_DREAM-Unnamed_0
Caption: Supplementary Data
Genes (29): CHEK1, CIT, ANP32E, APOBEC3B, ASPM, ASF1B, BUB1, CDC20, CDC6, GGH, BRCA1, CENPA, DNMT3B, BUB1B, CDCA8, CDC25A, DSCC1, ANLN, NCAPH, DEPDC1B, CDC25C, BARD1, CCNB2, CENPF, DDX11, CCNA2, CCNB1, DIAPH3, CDCA3

Column: supp_gkt849_Supplement_Table_S2.xls-HPV_E7_DREAM-Unnamed_1
Caption: Supplementary Data
Genes (25): FOXM1, MNS1, GTSE1, MCM2, RAD54L, PPIH, HELLS, RBL1, RAD51, KIF14, LMNB1, ITGB3BP, ECT2, H2AX, KIF22, DHFR, KIF20A, ESPL1, NUP107, GMNN, H2AZ1, FEN1, CKS2, NET1, KIF11

Column: supp_gkt849_Supplement_Table_S2.xls-HPV_E7_DREAM-Unnamed_2
Caption: Supplementary Data
Genes (21): SPAG5, SNRPB, MELK, SMC2, POLA2, PLK1, KIF4A, STMN1, PCNA, MAD2L1, RPA3, SMC4, TMPO, NEK2, MYBL2, POLQ, SPC25, MCM4, SGO1, UNG, KPNA2

Column: supp_gkt849_Supplement_Table_S2.xls-HPV_E7_DREAM-Unnamed_3
Caption: Supplementary Data
Genes (12): SHCBP1, RRM2, UBE2C, PTTG1, TRIP13, RACGAP1, ZWINT, PRC1, TTK, TK1, TOP2A, TPX2

Column: supp_gkt849_Supplement_Table_S2.xls-underlying_gene_sets-Unnamed_0
Caption: Supplementary Data
Genes (27): ACACA, BUB1B, CCNB1, CCNE2, BIRC5, BARD1, CDC20, CCNA2, AURKB, BUB1, NCAPH, CALM3, CCNB2, CALM2, BCAT1, BRCA1, CIT, CDC25A, ANLN, APOBEC3B, CAV1, CA2, ANP32E, ASF1B, ASPM, CDC25C, BAG4

Column: supp_gkt849_Supplement_Table_S2.xls-underlying_gene_sets-Unnamed_1
Caption: Supplementary Data
Genes (29): DSCC1, CDCA3, CENPF, CPSF1, CCNB2, FEN1, ESPL1, FBL, CENPA, DDX11, CHEK1, ELAVL2, CDKN2A, CDC6, DDX39A, SLC44A2, DEK, CHAF1B, CDKN2C, CKS2, CCNE2, CENPE, CCNB1, FBP1, CELSR3, DDAH1, CDCA8, CDC20, CCNF

Column: supp_gkt849_Supplement_Table_S2.xls-underlying_gene_sets-Unnamed_2
Caption: Supplementary Data
Genes (23): EBP, DNA2, DIAPH3, DNMT3B, DHFR, ESPL1, KRT18, DTYMK, ECT2, HMMR, EIF4EBP1, HMGB3, DPP3, H4C6, KPNA2, EZH2, DSG2, DLGAP5, CKS2, FOXM1, DEPDC1B, E2F1, FKBP5

Column: supp_gkt849_Supplement_Table_S2.xls-underlying_gene_sets-Unnamed_3
Caption: Supplementary Data
Genes (31): NEK3, JPT1, FEN1, IGSF1, GMNN, KIF22, HMGB2, HMGA1, MYBPC2, MAD2L1, MLF1, H2AZ1, MCM4, GGH, LBR, HELLS, ITGB3BP, GTSE1, NEK2, H2AX, KIF11, KIF4A, MYBL2, MNS1, NEK6, FOXM1, KIF14, JUNB, MELK, MSC, HMMR

Column: supp_gkt849_Supplement_Table_S2.xls-underlying_gene_sets-Unnamed_4
Caption: Supplementary Data
Genes (30): NUP107, MCM2, NUP188, NET1, PTTG1, KPNA2, KIF20A, MAPK13, LMNB1, RAD54L, PRC1, RAD51, MCM10, LSM4, ODC1, MCM4, MELK, PLK1, MAD2L1, NFYB, PPIH, KIF4A, RACGAP1, KIFC1, KIF2C, RRM2, POLA1, LRP8, KIF23, STMN1

Column: supp_gkt849_Supplement_Table_S2.xls-underlying_gene_sets-Unnamed_5
Caption: Supplementary Data
Genes (32): PLK1, TK1, UBE2C, YWHAG, TOP2A, EXOSC9, SHMT2, SPC25, SMYD3, SHCBP1, PAFAH1B3, MYBL2, SPC24, MRPS15, SHMT1, SGO1, PLEK2, RBL1, NETO2, PCNA, TXNRD2, NSD2, NEK2, ZWINT, RFC3, POLQ, RHOG, PATZ1, POLA2, POLG, SNRPB, PKMYT1

Column: supp_gkt849_Supplement_Table_S2.xls-underlying_gene_sets-Unnamed_6
Caption: Supplementary Data
Genes (20): SPAG5, RPA3, SYTL2, RRM2, SLC25A15, TACC3, TK1, SHCBP1, SMC2, TREX2, PRC1, SMC4, THBS2, TPX2, PTTG1, TTK, SRC, UNG, SLC38A1, RACGAP1

Column: supp_gkt849_Supplement_Table_S2.xls-underlying_gene_sets-Unnamed_7
Caption: Supplementary Data
Genes (9): TYMS, ZWINT, TRIP13, TMPO, TMSB10, TOP2A, TTK, UBE2C, TPX2

Column: supp_gkt849_Supplement_Table_S1.xls-DREAM_-_CHR-Gene_name
Caption: Supplementary Data
Genes (140): PLGRKT, NUCKS1, CKS2, CENPM, MED30, ANP32E, SLC25A40, POC5, LSM5, PARPBP, PLK1, NCAPD2, DLGAP5, H2AX, SKA1, ERI2, GTSE1, CEP295, POLD1, INCENP, ASF1B, UBE2C, NDC80, ARHGEF39, NASP, H2AZ1, PIMREG, CDK2, NUMA1, CDC20, NET1, UACA, RNF26, KIF20B, CKS1B, PRC1, ARHGAP11A, CENPE, ZNF689, HASPIN, MIS18BP1, WEE1, KPNA2, AKIRIN2, CDCA3, SCLT1, REEP4, MXD3, DEPDC1B, FBXO5, HMMR, WBP11, TRAIP, SGO2, SLF1, HNRNPUL1, CCNB1, CENPA, NCAPG2, DEPDC1, LMNB1, KIF18A, KIF11, NUP35, MZT1, IQGAP3, NEIL3, CIT, MARCKS, PTTG1, BUB1B, UBE2S, CKAP2L, CDC25A, NCAPH, ANLN, FOXM1, SHCBP1, HJURP, CALR, KIF2C, CCNB2, ESPL1, KDM4D, AURKB, NUF2, KIF15, PLK4, RACGAP1, CENPO, FIGN, POLQ, KIF4A, PIF1, CENPF, DBF4B, ZNF785, KIF23, DCP2, TOP1, NCAPG, CKAP5, TPX2, TMPO, BUB3, SPDL1, ARL6IP1, RTKN2, CDCA8, POU2F1, LSM3, SUZ12, RBMX, CSE1L, CDC7, ENC1, TTK, SRBD1, CCNA2, CDC25C, EXOSC6, SPC25, TCERG1, ESCO2, SMC4, ALG8, MAD2L1, AURKA, CDKN3, KIF14, MSH5, SMC2, PAN2, ID3, CEP55, E2F3, CDK1, CEP152, KNL1, NUSAP1

Column: supp_gkt849_Supplement_Table_S1.xls-DREAM_-_TSS_clearly_affiliated-Gene_name
Caption: Supplementary Data
Genes (455): PCNA, ISCU, NUDT6, RRM2, HAUS6, KHSRP, DCLRE1C, CDKN2D, MDC1, NIF3L1, CEP152, MTAP, ASH2L, DBF4B, ING3, TIMM8A, RPS20, ALKBH6, RFC3, ANP32E, RAD51AP1, TMPO, TROAP, CIT, CREBZF, DLGAP5, UBE2T, BLOC1S3, PFAS, POC5, UBE3D, SLBP, H3C6, CMSS1, RDM1, YEATS4, NASP, WEE1, GTF3C2, TMEM126B, POLR2K, RMI2, NUDT15, COX17, USP1, SHCBP1, HMGB1, KNTC1, DCLRE1B, GPD2, DEPDC1, FHOD1, SGO2, DEPDC4, DDX10, RRM1, MGME1, PAN2, NUP133, SYNGR4, TIMELESS, ADSS2, RBM15, CNOT9, SKA2, ZNF180, CSTF2T, CDC25A, EEF1G, HNRNPAB, RAD54L, ZNF850, NEMP1, HNRNPA0, REEP4, CNOT3, ARHGEF39, ZGRF1, LENG1, DHRS7B, WBP11, H4C3, CYB5B, MED30, FLAD1, XPO1, SKA3, RNASEH2A, POC1A, LSM5, TRAIP, LMNB1, SPC24, RPA2, WHAMM, KPNA2, C3orf38, MFAP1, SFR1, CDC20, RBMX, NCAPG2, ANLN, CALR, ENY2, SUCLG1, ZNF789, ZNG1A, MCM5, MTF2, DCP2, SNRPA, POU2F1, RAD51, CACYBP, PLK1, MIS18A, SPRY4, KIF2C, P3H4, H3-4, AGFG2, HCCS, ARHGAP11A, CHTOP, FAM111A, NOTCH2, ZNF684, H3C13, PLAA, CADM2, DARS2, KMT5A, NUP85, SUZ12, TMEM143, CKAP2L, HAT1, CEP57, PLK4, CSTF3, CDC25C, KIFC1, COX8A, DSN1, EMC3, EXOSC6, OARD1, SRSF1, NUP43, CENPS-CORT, EXOSC9, CENPU, TCP1, PRPSAP1, KIF15, ESCO2, TCF19, DMTF1, SPC25, ATAD2, HLTF, TTI1, PSMB3, BARD1, DNA2, RAD51C, APOBEC3B, HASPIN, GGCT, NEK2, GINS3, H2AC4, CDCA3, DERL2, HNRNPA2B1, ZNF551, SNRPG, H2AC21, FANCM, CCNG2, HJURP, BRCA1, SPDL1, PTTG1, APLF, ID3, E2F3, H2BC18, GTSE1, BIRC5, RFC5, CDC45, MIS12, ATAD5, FDFT1, SMC2, TTF2, UBE2C, KCTD9, CDK1, METTL18, MAD2L1, MCM7, RBL1, TAF11, COMMD4, TAF1A, FAM110A, CDC6, GIN1, EXOSC8, ZNF785, AEN, MELK, ERI1, CEP55, TCERG1, INCENP, MARCKS, NEIL3, RACGAP1, MIS18BP1, H2AC18, AKIRIN2, HCN3, ZNF688, PCNT, PPIH, MMS22L, PIMREG, ZWINT, UFD1, RTKN2, KIF20B, ESPL1, NPHP1, EDC3, NDC1, ZNF530, FANCG, RNF26, H3C2, BUB3, CDC7, LLPH, BUB1B, ZNF701, RAD18, ARL13B, MUTYH, NUF2, NUCKS1, SNRPE, ETFDH, CDC23, HNRNPUL1, DSCC1, TMEM97, TIPIN, CCNA2, ATR, PCLAF, SLX1B, CDKN3, DDX11, SAE1, CSE1L, H2AC16, NUP42, DIAPH3, MND1, MKLN1, SPAG5, POLA2, KIF14, NAP1L4, H2AX, DEPDC1B, CENPL, GINS1, H3C3, SFPQ, DOLPP1, MCM3, EXO1, C2orf69, AFG2A, H3C14, ARL6IP1, LARP7, AP4M1, MAEA, NAA38, OAS3, CDCA7, TPD52L2, PBK, MSH5, CDCA8, ZBED11, H3C7, VPS45, PLGRKT, ZNF473, MNS1, MXD3, GMNN, CENPE, TTK, NET1, KIF22, CWF19L1, KIF23, NCAPD2, FBXO5, TICRR, NUP205, WDPCP, DNAJB11, LRR1, NEU1, FANCI, XRCC2, METTL2A, PSMA1, SLF1, METTL2B, EIF3F, MRPL57, TTC32, POLD1, MTHFD1, HAUS5, C10orf88, BRIP1, TNKS, NCBP1, UBE2S, SHQ1, POLQ, IQGAP3, ASF1B, NCAPH, CLSPN, CCDC77, ZNF689, CHCHD2, PRC1, RAD54B, GBA1, BLM, SRBD1, NFATC2IP, RNF5, HEATR1, FIGN, E2F2, FANCD2, UQCC5, H3C8, SNIP1, TBC1D31, CNPY4, MDH1, NOP58, AKR1B1, SKA1, CCNB1, NUP35, TERF1, SLC25A14, MASTL, PRIM2, CCDC15, TOP2A, RPS13, CENPH, KIF11, SLC25A40, TMED5, STARD3NL, GINS4, H2AZ1, CCNB2, KAZALD1, SRSF11, STK35, ENC1, CKS1B, SCLT1, KNL1, PANX1, CKS2, DDX21, NUP107, CEP295, ALG10, PLA2G15, OLFML2B, DDIAS, CKAP2, SLC3A2, H4C14, POP7, ALG8, ALG10B, NUP88, TPRKB, NSUN6, BUB1, HNRNPA3, CKAP5, SNRPB, RAPGEF6, CENPA, UACA, CLP1, PPIL4, VPS35, SGO1, CDCA2, ORC6, HELLS, ZNF300, OSTC, TIAL1, ZNF367, TPX2, H3C1, SUPT16H, MAP3K7, TOP1, RTTN, BRCA2, ARID3B, ARHGAP11B, ALDH16A1, STIL, RFWD3, GAPDH, PIF1, USP51, CENPM, PSMC3IP, HNRNPL, RFC4, AURKB, PPID, LTN1, EFCAB11, SACK1D, CENPF, USP37, PARPBP

Column: supp_gkt849_Supplement_Table_S1.xls-DREAM_-_unclear_TSS_affiliation-Gene_name
Caption: Supplementary Data
Genes (146): NUDCD2, SASS6, METTL15, RARS2, MRPL27, H2BC17, CENPQ, TRMT13, METTL4, RPL4, CENPO, TRMT6, RAD1, H2AC8, H2AC12, OIP5, DCTN5, CDCA5, KIF18A, ZCCHC17, H2BC14, FOXRED1, HAUS8, MCM8, HSCB, AFMID, ADAT2, BRD9, PARG, PEX3, PTRHD1, ERI2, H2AC11, MYO9B, MRPS11, NUDT2, CIP2A, THAP10, CEP44, H2BC21, H2BC15, WDR62, H2AC20, RNF121, FANCB, FBXO8, HSP90B1, MFSD11, ORC1, DNAAF10, MZT1, PSMG2, TIMM23, FAAP24, INTS7, SMC4, ZFPL1, CDK2, SNRNP40, MRPL46, TMEM167A, EFCAB7, TMEM258, HMMR, NUDT1, XPC, H2AC17, MOSPD2, H2BC12, ANKRD49, EME1, KDM4D, MMUT, DZIP3, CHEK2, DNAJC24, PRPF38A, KIF24, CEP76, H2AC14, INO80E, CENPK, SRPRA, FEN1, H2AC15, HIRIP3, ORC3, LSM3, CWC15, H2AC7, H2BC11, AURKA, TK1, ZWILCH, SNRPD2, MLH1, BRIX1, NUMA1, BRD8, SMC6, GOLT1B, PALB2, ITGB3BP, IFT80, GLA, THAP8, MRE11, NUSAP1, DCAF16, FOXM1, CEP89, XRCC4, CSTF1, MRPL13, PMEL, RECQL, NPAT, PNO1, GEN1, NOL8, CENPP, RO60, NCAPG, LRRC49, EPM2AIP1, H2AC6, MTBP, SRSF2, MRM2, ATM, NDC80, QPCTL, H2AC18, H2BC13, UCHL5, BORA, TRIP13, KIF4A, RHNO1, PPWD1, DCDC1, KIF20A, HNRNPH2, H3C10, DTL, PDZD11
